Paper: PMC10952910
Source: Rummagene, which extracts columns of genes from supplementary tables. Genes are given as human symbols even where the study used another organism, and not in the table's order.

Column: GLIA-71-1870-s001.docx-2-Gene
Genes (11): ALDH1L1, AQP4, CD44, CXCL10, GFAP, IL6, NFIA, NFIB, SOX9, VIM, ZBTB20
